Paper: PMC6731210 (part 4 of 8)
Source: Rummagene, which extracts columns of genes from supplementary tables. Genes are given as human symbols even where the study used another organism, and not in the table's order.

Column: mmc3.xlsx-fdr_cc_pp-Unnamed_209
Caption: BiNGO analysis of enriched DEGs
Genes (6): CLIP4, FOXQ1, C5AR2, NCR3LG1, PTK6, TAF1A

Column: mmc3.xlsx-fdr_cc_pp-Unnamed_210
Caption: BiNGO analysis of enriched DEGs
Genes (6): FKBP7, NREP, APBB2, ANLN, STK10, ATOH8

Column: mmc3.xlsx-fdr_cc_pp-Unnamed_211
Caption: BiNGO analysis of enriched DEGs
Genes (5): SESN2, APBB1, FBXO46, MSRA, FAM8A1

Column: mmc3.xlsx-fdr_cc_pp-Unnamed_212
Caption: BiNGO analysis of enriched DEGs
Genes (5): PTK7, SPTSSA, PIM3, SPOCK1, NOTCH3

Column: mmc3.xlsx-fdr_cc_pp-Unnamed_213; mmc3.xlsx-fdr_mf_pp-Unnamed_213
Caption: BiNGO analysis of enriched DEGs
Genes (5): MAP3K8, MINDY3, BNIP2, SUSD5, ID2

Column: mmc3.xlsx-fdr_cc_pp-Unnamed_215
Caption: BiNGO analysis of enriched DEGs
Genes (6): FBXO42, CBR3, ABHD3, CALM3, PITX1, EPS8L1

Column: mmc3.xlsx-fdr_cc_pp-Unnamed_216
Caption: BiNGO analysis of enriched DEGs
Genes (6): SLC16A3, CA12, KYAT1, GALNT7, ITPR1, SACK1G

Column: mmc3.xlsx-fdr_cc_pp-Unnamed_217
Caption: BiNGO analysis of enriched DEGs
Genes (5): ODF2L, TAF12, CD24, KPNA1, MPP1

Column: mmc3.xlsx-fdr_cc_pp-Unnamed_218
Caption: BiNGO analysis of enriched DEGs
Genes (5): MYLIP, CA11, LAMB3, RHOBTB3, BTBD3

Column: mmc3.xlsx-fdr_cc_pp-Unnamed_219
Caption: BiNGO analysis of enriched DEGs
Genes (5): SPAG16, GALNT2, CDKL5, GDF15, COBLL1

Column: mmc3.xlsx-fdr_cc_pp-Unnamed_220
Caption: BiNGO analysis of enriched DEGs
Genes (6): S100A2, ATP2B4, BTBD3, GINS4, NHSL3, PCSK1

Column: mmc3.xlsx-fdr_cc_pp-Unnamed_221
Caption: BiNGO analysis of enriched DEGs
Genes (5): NRP1, FST, ATP2B1, SORBS2, DVL1

Column: mmc3.xlsx-fdr_cc_pp-Unnamed_224
Caption: BiNGO analysis of enriched DEGs
Genes (6): IGFBP6, KLHL29, ZFP69B, MPP7, SYNM, ADGRD1

Column: mmc3.xlsx-fdr_cc_pp-Unnamed_225
Caption: BiNGO analysis of enriched DEGs
Genes (5): ECM1, ANKRD29, AXL, MAPK11, ZNF302

Column: mmc3.xlsx-fdr_cc_pp-Unnamed_227
Caption: BiNGO analysis of enriched DEGs
Genes (5): AP1M2, FOXP1, STAC2, MIA2, ACTC1

Column: mmc3.xlsx-fdr_cc_pp-Unnamed_228
Caption: BiNGO analysis of enriched DEGs
Genes (6): MYO15B, AKR1B1, PLXNA3, OLFM1, PRPF31, PYM1

Column: mmc3.xlsx-fdr_cc_pp-Unnamed_229
Caption: BiNGO analysis of enriched DEGs
Genes (6): RABL2B, ACAP3, MEGF8, PTPRJ, INAFM1, WDTC1

Column: mmc3.xlsx-fdr_cc_pp-Unnamed_230
Caption: BiNGO analysis of enriched DEGs
Genes (5): ZNF354B, PCSK6, ANKRD29, FRMD6, SAMTOR

Column: mmc3.xlsx-fdr_cc_pp-Unnamed_232
Caption: BiNGO analysis of enriched DEGs
Genes (6): S100A3, NBDY, ITPRIP, WFS1, SH3RF1, S100P

Column: mmc3.xlsx-fdr_cc_pp-Unnamed_234
Caption: BiNGO analysis of enriched DEGs
Genes (6): PTMS, UEVLD, ROR2, CPVL, NUCKS1, PYM1

Column: mmc3.xlsx-fdr_cc_pp-Unnamed_235; mmc3.xlsx-fdr_mf_pp-Unnamed_235
Caption: BiNGO analysis of enriched DEGs
Genes (5): NUDCD1, CYFIP2, ASNS, COMT, SLC27A2

Column: mmc3.xlsx-fdr_cc_pp-Unnamed_236
Caption: BiNGO analysis of enriched DEGs
Genes (6): RAC3, CCDC28B, PFKFB2, CYBRD1, VIT, CAMSAP3

Column: mmc3.xlsx-fdr_cc_pp-Unnamed_237
Caption: BiNGO analysis of enriched DEGs
Genes (6): RGCC, RPL5, NBDY, CTSH, RNASEH2C, ARHGAP35

Column: mmc3.xlsx-fdr_cc_pp-Unnamed_238
Caption: BiNGO analysis of enriched DEGs
Genes (5): FANCF, ARHGAP44, PHGDH, CDA, RCAN3

Column: mmc3.xlsx-fdr_cc_pp-Unnamed_239
Caption: BiNGO analysis of enriched DEGs
Genes (6): BLM, ZNF175, CD36, FBL, LRFN3, GNB4

Column: mmc3.xlsx-fdr_cc_pp-Unnamed_241
Caption: BiNGO analysis of enriched DEGs
Genes (6): IL11, PHF13, P4HA3, H2AC8, MAML2, KHDRBS3

Column: mmc3.xlsx-fdr_cc_pp-Unnamed_242
Caption: BiNGO analysis of enriched DEGs
Genes (5): H2AC6, GPATCH1, DLX4, IFT27, ZFP64

Column: mmc3.xlsx-fdr_cc_pp-Unnamed_244
Caption: BiNGO analysis of enriched DEGs
Genes (5): RCAN3, IREB2, TNFRSF12A, EMC10, LMO1

Column: mmc3.xlsx-fdr_cc_pp-Unnamed_245
Caption: BiNGO analysis of enriched DEGs
Genes (6): CREM, SZT2, BACH1, IL15, RNF182, AMOTL2

Column: mmc3.xlsx-fdr_cc_pp-Unnamed_246; mmc3.xlsx-fdr_mf_pp-Unnamed_246
Caption: BiNGO analysis of enriched DEGs
Genes (5): PHYH, FOXO6, PLXNB2, CFAP263, ELK3

Column: mmc3.xlsx-fdr_cc_pp-Unnamed_247
Caption: BiNGO analysis of enriched DEGs
Genes (6): AKR1A1, PLXNB1, CLASRP, FOXO4, EPS8, LMO4

Column: mmc3.xlsx-fdr_cc_pp-Unnamed_249
Caption: BiNGO analysis of enriched DEGs
Genes (5): KCTD1, ZMIZ1, FBXO46, PRPF40B, REEP6

Column: mmc3.xlsx-fdr_cc_pp-Unnamed_251
Caption: BiNGO analysis of enriched DEGs
Genes (5): CDPF1, ZNF532, MYC, MTCL1, FHIT

Column: mmc3.xlsx-fdr_cc_pp-Unnamed_252; mmc3.xlsx-fdr_mf_pp-Unnamed_252
Caption: BiNGO analysis of enriched DEGs
Genes (5): FBXO41, DEPDC7, CREB3L1, SERINC2, AP5B1

Column: mmc3.xlsx-fdr_cc_pp-Unnamed_253
Caption: BiNGO analysis of enriched DEGs
Genes (5): ZXDB, FBXO42, SOWAHC, BCL2L1, ALDH3A1

Column: mmc3.xlsx-fdr_mf_mm-Unnamed_5
Caption: BiNGO analysis of enriched DEGs
Genes (9): DNM3, RSAD1, DHRS7, MTUS1, MTERF1, TGFB1I1, ATP5F1C, STAT5A, UBASH3B

Column: mmc3.xlsx-fdr_mf_mm-Unnamed_6
Caption: BiNGO analysis of enriched DEGs
Genes (7): YES1, CACNA2D3, NFIB, TRAPPC6A, LPCAT1, WDR90, NSMCE2

Column: mmc3.xlsx-fdr_mf_mm-Unnamed_9
Caption: BiNGO analysis of enriched DEGs
Genes (9): OAS3, ZNF333, STAC2, PTK6, MTERF1, PPP1R3C, TMEM182, GAREM2, FEZ2

Column: mmc3.xlsx-fdr_mf_mm-Unnamed_10
Caption: BiNGO analysis of enriched DEGs
Genes (7): CCNY, PRPF31, COL6A1, PPP1R3F, CPLANE2, ZNF331, FMN2

Column: mmc3.xlsx-fdr_mf_mm-Unnamed_11
Caption: BiNGO analysis of enriched DEGs
Genes (7): RABL3, CYB561D1, H2BC11, GAREM1, NET1, ANKRD13B, NUCKS1

Column: mmc3.xlsx-fdr_mf_mm-Unnamed_12
Caption: BiNGO analysis of enriched DEGs
Genes (8): PRSS23, PROS1, MSRA, ADGRB2, TMEM80, ABRAXAS1, TXNIP, ARHGAP35

Column: mmc3.xlsx-fdr_mf_mm-Unnamed_13
Caption: BiNGO analysis of enriched DEGs
Genes (6): GLI3, ALPK1, ARHGAP44, THBS1, PTK7, CLU

Column: mmc3.xlsx-fdr_mf_mm-Unnamed_14
Caption: BiNGO analysis of enriched DEGs
Genes (9): CPED1, FGF2, EPHA2, HSBP1L1, ING5, ATF6, SPAG16, FBL, THBS4

Column: mmc3.xlsx-fdr_mf_mm-Unnamed_15
Caption: BiNGO analysis of enriched DEGs
Genes (7): EEIG2, L3MBTL3, OPTN, OGFRL1, NRP1, CDC14B, FAM76A

Column: mmc3.xlsx-fdr_mf_mm-Unnamed_16
Caption: BiNGO analysis of enriched DEGs
Genes (9): UGP2, NRBP2, ATF3, WASHC3, ZC2HC1A, TMEM87B, SYNM, CSRP2, BCORL1

Column: mmc3.xlsx-fdr_mf_mm-Unnamed_17
Caption: BiNGO analysis of enriched DEGs
Genes (8): SET, L3MBTL2, IFT81, RAB42, CSRP1, CSRNP2, KCTD1, MCRIP1

Column: mmc3.xlsx-fdr_mf_mm-Unnamed_18
Caption: BiNGO analysis of enriched DEGs
Genes (7): NLRX1, ALDH3A1, CHL1, TMEM87B, ECM1, MPC2, HLX

Column: mmc3.xlsx-fdr_mf_mm-Unnamed_19
Caption: BiNGO analysis of enriched DEGs
Genes (7): PLS3, CRABP2, COL4A4, TRIM2, MST1R, DDIT4, MAPK6

Column: mmc3.xlsx-fdr_mf_mm-Unnamed_20
Caption: BiNGO analysis of enriched DEGs
Genes (8): IL13RA1, IGSF3, RAB11FIP1, SH3RF1, MAPK4, ANXA7, EOGT, PDGFA

Column: mmc3.xlsx-fdr_mf_mm-Unnamed_21
Caption: BiNGO analysis of enriched DEGs
Genes (7): GPR137, APH1B, LYPD3, PLS1, GBP3, SELENOW, PTMS

Column: mmc3.xlsx-fdr_mf_mm-Unnamed_22
Caption: BiNGO analysis of enriched DEGs
Genes (7): ELMO1, RNF150, ZC3HAV1, QPCTL, DHX34, PPP3CB, TLE4

Column: mmc3.xlsx-fdr_mf_mm-Unnamed_23
Caption: BiNGO analysis of enriched DEGs
Genes (9): ADAMTS10, LIMK2, TSPAN9, CSGALNACT1, BRD1, NUDCD1, CWF19L2, SCG5, PSME2

Column: mmc3.xlsx-fdr_mf_mm-Unnamed_24
Caption: BiNGO analysis of enriched DEGs
Genes (7): RAC3, ZNF703, KCMF1, DEDD2, SLC4A7, ELMO3, SERPINB1

Column: mmc3.xlsx-fdr_mf_mm-Unnamed_25
Caption: BiNGO analysis of enriched DEGs
Genes (9): PHGDH, RELL2, PDE10A, SWI5, IDNK, PRPSAP1, SLC2A13, STRIP1, TLE2

Column: mmc3.xlsx-fdr_mf_mm-Unnamed_26
Caption: BiNGO analysis of enriched DEGs
Genes (6): IL11, TSPAN9, TESC, MAGI3, RAI14, SYMPK

Column: mmc3.xlsx-fdr_mf_mm-Unnamed_27
Caption: BiNGO analysis of enriched DEGs
Genes (8): TEDC2, RCE1, MT-ND6, SWAP70, SWI5, IL18, RHOT2, TNNC1

Column: mmc3.xlsx-fdr_mf_mm-Unnamed_28
Caption: BiNGO analysis of enriched DEGs
Genes (7): AKNA, TDRKH, A2M, ITPK1, PRPF40B, OTULINL, USP2

Column: mmc3.xlsx-fdr_mf_mm-Unnamed_29
Caption: BiNGO analysis of enriched DEGs
Genes (9): GAB2, CEP131, SNX7, ARGLU1, C5AR2, PRSS16, PID1, RDH10, FTCDNL1

Column: mmc3.xlsx-fdr_mf_mm-Unnamed_30
Caption: BiNGO analysis of enriched DEGs
Genes (9): TRMT1L, AFMID, RAB11FIP3, CTTNBP2NL, HACD1, DYRK1B, TMEM94, PAX6, LTBP4

Column: mmc3.xlsx-fdr_mf_mm-Unnamed_31
Caption: BiNGO analysis of enriched DEGs
Genes (8): N4BP2, ARHGAP17, DEPDC7, SEH1L, STING1, C4BPB, CARMIL2, TLE6

Column: mmc3.xlsx-fdr_mf_mm-Unnamed_32
Caption: BiNGO analysis of enriched DEGs
Genes (7): GAN, ZBED4, SLC35E4, CFH, SULT1A2, FZD10, PYGO1

Column: mmc3.xlsx-fdr_mf_mm-Unnamed_33
Caption: BiNGO analysis of enriched DEGs
Genes (9): WDR62, IFI44, MORF4L1, PITPNM3, CLDN1, ZBED3, SERPINB6, JAG1, LTBP3

Column: mmc3.xlsx-fdr_mf_mm-Unnamed_34; mmc3.xlsx-fdr_cc_mm-Unnamed_34
Caption: BiNGO analysis of enriched DEGs
Genes (7): IQSEC2, SEZ6L2, RAB30, ARHGEF1, JUP, ITPKB, TMEM92

Column: mmc3.xlsx-fdr_mf_mm-Unnamed_35
Caption: BiNGO analysis of enriched DEGs
Genes (9): PABPC1, DTX4, LACTB, MTMR4, NCAPH2, BACE2, LRRN2, CPLANE2, RAB31

Column: mmc3.xlsx-fdr_mf_mm-Unnamed_36
Caption: BiNGO analysis of enriched DEGs
Genes (6): MICAL2, ANKEF1, PLCB4, LSM11, CPLX1, FJX1

Column: mmc3.xlsx-fdr_mf_mm-Unnamed_37
Caption: BiNGO analysis of enriched DEGs
Genes (8): NR2F1, MRAS, UBASH3B, PSORS1C1, FAM124A, TAGLN, SLCO2A1, IFI44

Column: mmc3.xlsx-fdr_mf_mm-Unnamed_38
Caption: BiNGO analysis of enriched DEGs
Genes (7): NEXN, FN1, ANLN, XYLB, ZNF599, ZFP36L1, FAM8A1

Column: mmc3.xlsx-fdr_mf_mm-Unnamed_39
Caption: BiNGO analysis of enriched DEGs
Genes (8): TRMT13, GOLGA8A, HES6, ARHGAP12, ZNF114, EIF2AK2, CAPG, WNK2

Column: mmc3.xlsx-fdr_mf_mm-Unnamed_40
Caption: BiNGO analysis of enriched DEGs
Genes (9): LARP6, CCDC24, MEF2C, NAPG, ID2, PLCB2, PLEK2, ANKRD18B, ARHGAP22

Column: mmc3.xlsx-fdr_mf_mm-Unnamed_41
Caption: BiNGO analysis of enriched DEGs
Genes (8): ZNF283, DVL1, AIF1L, HBEGF, ID1, CYSTM1, MSX1, ARHGAP21

Column: mmc3.xlsx-fdr_mf_mm-Unnamed_42
Caption: BiNGO analysis of enriched DEGs
Genes (8): PCNT, PDZD4, STARD8, PLXNA2, PKIB, ARK2C, ANKRD18B, PROSER3

Column: mmc3.xlsx-fdr_mf_mm-Unnamed_43
Caption: BiNGO analysis of enriched DEGs
Genes (7): FASN, IL32, DPP7, NCAPH2, FIBCD1, CYSTM1, PHLPP2

Column: mmc3.xlsx-fdr_mf_mm-Unnamed_44; mmc3.xlsx-fdr_cc_mm-Unnamed_44
Caption: BiNGO analysis of enriched DEGs
Genes (6): ZNF30, SETMAR, SCIN, PLPPR3, CD24, MAP3K2

Column: mmc3.xlsx-fdr_mf_mm-Unnamed_45
Caption: BiNGO analysis of enriched DEGs
Genes (9): AP1M2, HSPG2, NMT2, RCOR2, FERMT1, COBLL1, SC5D, MAP3K3, TENM3

Column: mmc3.xlsx-fdr_mf_mm-Unnamed_46
Caption: BiNGO analysis of enriched DEGs
Genes (5): PLXNA3, TMEM80, PKIG, SPRYD4, ZNF589

Column: mmc3.xlsx-fdr_mf_mm-Unnamed_47
Caption: BiNGO analysis of enriched DEGs
Genes (9): EML1, MIA2, AGA, MCL1, PCSK1, VEGFC, LYPD6B, OTX1, DZIP3

Column: mmc3.xlsx-fdr_mf_mm-Unnamed_48
Caption: BiNGO analysis of enriched DEGs
Genes (6): PSME2, BICDL1, TECR, CEP83, RIT1, ATP6V1D

Column: mmc3.xlsx-fdr_mf_mm-Unnamed_49
Caption: BiNGO analysis of enriched DEGs
Genes (8): IDNK, EPGN, ANXA8L1, ASIC3, ZNF100, PTMS, MIA2, PYM1

Column: mmc3.xlsx-fdr_mf_mm-Unnamed_50
Caption: BiNGO analysis of enriched DEGs
Genes (8): SECTM1, PRXL2C, NUDT8, CGGBP1, PRKAG2, ANKZF1, PPP3CB, NBDY

Column: mmc3.xlsx-fdr_mf_mm-Unnamed_51
Caption: BiNGO analysis of enriched DEGs
Genes (9): FANCF, FERMT2, NUDCD1, ZNF45, SF3A2, TTC3, TGFB2, AKR1B1, HACD1

Column: mmc3.xlsx-fdr_mf_mm-Unnamed_52
Caption: BiNGO analysis of enriched DEGs
Genes (8): GLIPR2, ACBD5, SGSM2, LRFN3, PTPRJ, TTYH3, NDE1, HOXC13

Column: mmc3.xlsx-fdr_mf_mm-Unnamed_53
Caption: BiNGO analysis of enriched DEGs
Genes (8): P4HA3, PCSK6, MED16, LXN, CACHD1, AGL, CEP89, SMAD3

Column: mmc3.xlsx-fdr_mf_mm-Unnamed_54; mmc3.xlsx-fdr_bp_mm-Unnamed_54
Caption: BiNGO analysis of enriched DEGs
Genes (7): BBC3, EPHX2, BCL3, SHOX2, PRSS36, PTPRF, NEK10

Column: mmc3.xlsx-fdr_mf_mm-Unnamed_55
Caption: BiNGO analysis of enriched DEGs
Genes (8): KIAA1958, CFAP263, IMMP2L, GSDME, PLXNB2, ADAT2, ARHGAP29, PANX1

Column: mmc3.xlsx-fdr_mf_mm-Unnamed_56; mmc3.xlsx-fdr_bp_mm-Unnamed_56
Caption: BiNGO analysis of enriched DEGs
Genes (7): CTSL, PANX2, GDA, IQGAP2, CPE, KTN1, TDRD7

Column: mmc3.xlsx-fdr_mf_mm-Unnamed_57
Caption: BiNGO analysis of enriched DEGs
Genes (8): TMEM158, TDRP, MTMR4, PLXNB1, PAGE1, CTSH, NHSL1, ARHGAP27

Column: mmc3.xlsx-fdr_mf_mm-Unnamed_58
Caption: BiNGO analysis of enriched DEGs
Genes (7): CD36, PLAT, CSPG4, MRPL13, HRCT1, TCP11L1, ZNFX1

Column: mmc3.xlsx-fdr_mf_mm-Unnamed_59
Caption: BiNGO analysis of enriched DEGs
Genes (9): OLR1, ACADS, REEP6, SMAD6, NMNAT1, IGFN1, TTF2, TMEM182, UGT8

Column: mmc3.xlsx-fdr_mf_mm-Unnamed_60
Caption: BiNGO analysis of enriched DEGs
Genes (5): VEPH1, ACSF2, PROSER3, ZNF488, VSIG10

Column: mmc3.xlsx-fdr_mf_mm-Unnamed_61
Caption: BiNGO analysis of enriched DEGs
Genes (7): ABCA2, CFAP263, VSIR, GATD1, PRDM1, ARHGAP33, BCL2L1

Column: mmc3.xlsx-fdr_mf_mm-Unnamed_62
Caption: BiNGO analysis of enriched DEGs
Genes (8): DUSP4, CELSR2, WDR4, HACE1, NR4A1, FAM20C, RGMB, EEIG2

Column: mmc3.xlsx-fdr_mf_mm-Unnamed_63
Caption: BiNGO analysis of enriched DEGs
Genes (9): FJX1, KIF18A, DUSP5, ETS2, NOTUM, PMM1, CTU1, NHSL1, SYNE1

Column: mmc3.xlsx-fdr_mf_mm-Unnamed_64
Caption: BiNGO analysis of enriched DEGs
Genes (8): ZNF573, DUSP2, AVPI1, LOXL1, MRPL23, FER, PIP5KL1, C1QTNF6

Column: mmc3.xlsx-fdr_mf_mm-Unnamed_65
Caption: BiNGO analysis of enriched DEGs
Genes (7): TCP11L1, TNPO1, COL1A1, TP53I3, GHDC, ACTG2, GSTO2

Column: mmc3.xlsx-fdr_mf_mm-Unnamed_66
Caption: BiNGO analysis of enriched DEGs
Genes (8): FERMT1, CD46, ZNF480, CHPF, GPR137, ZNF761, TGM1, ATG16L2

Column: mmc3.xlsx-fdr_mf_mm-Unnamed_67
Caption: BiNGO analysis of enriched DEGs
Genes (8): NELFE, IFT140, TGFBI, GREB1L, PLAU, TUSC3, EIF5, PHACTR4

Column: mmc3.xlsx-fdr_mf_mm-Unnamed_68
Caption: BiNGO analysis of enriched DEGs
Genes (7): DUSP1, IRS1, GATD1, CLASRP, NOL9, ENPP1, CAPS2

Column: mmc3.xlsx-fdr_mf_mm-Unnamed_69
Caption: BiNGO analysis of enriched DEGs
Genes (8): PLEKHG4, GRAMD2B, TUSC1, FUOM, SPHK1, LYPD6B, RXYLT1, GRSF1

Column: mmc3.xlsx-fdr_mf_mm-Unnamed_70
Caption: BiNGO analysis of enriched DEGs
Genes (8): USP35, PLEKHG2, POPDC3, IFT140, PSMG1, RASIP1, IRS2, TGM2

Column: mmc3.xlsx-fdr_mf_mm-Unnamed_71; mmc3.xlsx-fdr_cc_mm-Unnamed_71
Caption: BiNGO analysis of enriched DEGs
Genes (6): LANCL1, DOCK6, SLC39A10, TUBB6, TMPRSS3, TMOD1

Column: mmc3.xlsx-fdr_mf_mm-Unnamed_72
Caption: BiNGO analysis of enriched DEGs
Genes (9): COBL, GRB10, MORC4, DOT1L, FERMT2, DGLUCY, TSEN15, DUSP7, NIPA1

Column: mmc3.xlsx-fdr_mf_mm-Unnamed_73
Caption: BiNGO analysis of enriched DEGs
Genes (8): EMC4, VWA5A, NVL, CHP1, IL4R, GREB1L, HAUS5, PLSCR1

Column: mmc3.xlsx-fdr_mf_mm-Unnamed_74
Caption: BiNGO analysis of enriched DEGs
Genes (9): NEMP2, MEAK7, MSX2, FUOM, HSPB8, ZNF567, COPZ2, ZNF250, OAF

Column: mmc3.xlsx-fdr_mf_mm-Unnamed_75
Caption: BiNGO analysis of enriched DEGs
Genes (7): SPINK6, CAMKK1, MMP17, TST, SPTSSA, PHLDA3, EMP1

Column: mmc3.xlsx-fdr_mf_mm-Unnamed_76
Caption: BiNGO analysis of enriched DEGs
Genes (9): DNAJC6, DPYD, KANSL1L, SLC2A3, TMC6, TMOD3, RPS5, MNT, TUT4

Column: mmc3.xlsx-fdr_mf_mm-Unnamed_77
Caption: BiNGO analysis of enriched DEGs
Genes (7): SDHAF1, DNAJB14, TMC5, EMC7, PKD1, ALS2CL, TDRP

Column: mmc3.xlsx-fdr_mf_mm-Unnamed_78
Caption: BiNGO analysis of enriched DEGs
Genes (6): SLC2A6, TAP1, EFCAB7, CAMK2N2, PLSCR4, CATSPER1

Column: mmc3.xlsx-fdr_mf_mm-Unnamed_79
Caption: BiNGO analysis of enriched DEGs
Genes (7): CKS1B, SHQ1, CREG1, JPH1, NUFIP2, MIMS1, CD55

Column: mmc3.xlsx-fdr_mf_mm-Unnamed_80
Caption: BiNGO analysis of enriched DEGs
Genes (8): MOB3A, DGLUCY, CAVIN1, CEBPG, DHTKD1, OAF, VSIR, MAP7D1

Column: mmc3.xlsx-fdr_mf_mm-Unnamed_81
Caption: BiNGO analysis of enriched DEGs
Genes (7): CACNB2, GPC5, PPARG, ZC3H7B, MYPN, CAVIN3, ADAM12

Column: mmc3.xlsx-fdr_mf_mm-Unnamed_82
Caption: BiNGO analysis of enriched DEGs
Genes (8): RFTN1, PPARA, SCNN1A, KYNU, JPH3, CD55, SDHAF1, CLIP1

Column: mmc3.xlsx-fdr_mf_mm-Unnamed_83
Caption: BiNGO analysis of enriched DEGs
Genes (8): EEF1A2, HEY1, PAFAH1B3, MICB, PLEKHA6, FLOT1, ARMCX2, LMF2

Column: mmc3.xlsx-fdr_mf_mm-Unnamed_84
Caption: BiNGO analysis of enriched DEGs
Genes (6): GCH1, CLIP4, WDFY1, FLVCR1, CRYAB, PDE4A

Column: mmc3.xlsx-fdr_mf_mm-Unnamed_85
Caption: BiNGO analysis of enriched DEGs
Genes (9): THSD4, ATP5F1C, ANKS6, POLI, FGFBP3, CAVIN1, PLEKHO1, DGKH, ATL3

Column: mmc3.xlsx-fdr_mf_mm-Unnamed_86
Caption: BiNGO analysis of enriched DEGs
Genes (8): ABCD1, GRAMD1B, IKBKE, P2RY6, CD70, SAMD9, TSNARE1, NOTCH2

Column: mmc3.xlsx-fdr_mf_mm-Unnamed_87
Caption: BiNGO analysis of enriched DEGs
Genes (9): GRAMD1A, SIDT2, CMSS1, NOTCH3, PKN3, CAVIN3, NELFE, RAB26, ABCC4

Column: mmc3.xlsx-fdr_mf_mm-Unnamed_88
Caption: BiNGO analysis of enriched DEGs
Genes (9): GNAZ, EGFL7, IKBIP, GSTP1, SAMD9, DPY19L3, SVBP, RFTN1, MINDY3

Column: mmc3.xlsx-fdr_mf_mm-Unnamed_89
Caption: BiNGO analysis of enriched DEGs
Genes (7): DMAC2, PLEKHA5, KLF13, PKDCC, DFFB, ATL1, PLEKHH1

Column: mmc3.xlsx-fdr_mf_mm-Unnamed_90
Caption: BiNGO analysis of enriched DEGs
Genes (9): JAZF1, SNX30, SS18, NNMT, PDE4D, CACHD1, NOTCH1, MIB2, PLPPR3

Column: mmc3.xlsx-fdr_mf_mm-Unnamed_91
Caption: BiNGO analysis of enriched DEGs
Genes (9): KIAA1958, SLC7A2, ATOSB, ABHD4, RNF208, LRRC45, TUB, AKR1C2, UBA7

Column: mmc3.xlsx-fdr_mf_mm-Unnamed_92
Caption: BiNGO analysis of enriched DEGs
Genes (8): ABHD3, PLEKHA6, HTRA3, FCMR, ARAP3, PPIL2, FAM117B, FGFBP1

Column: mmc3.xlsx-fdr_mf_mm-Unnamed_93
Caption: BiNGO analysis of enriched DEGs
Genes (6): URB1, PLEKHA7, SMOX, RHOBTB3, MYOF, CD83

Column: mmc3.xlsx-fdr_mf_mm-Unnamed_94
Caption: BiNGO analysis of enriched DEGs
Genes (6): ARID1A, CMSS1, PLD1, PAGE1, NIPA1, P2RX6

Column: mmc3.xlsx-fdr_mf_mm-Unnamed_95
Caption: BiNGO analysis of enriched DEGs
Genes (7): CNN3, VWA5A, XK, PRXL2B, P2RX4, RHOBTB1, PLAGL1

Column: mmc3.xlsx-fdr_mf_mm-Unnamed_96
Caption: BiNGO analysis of enriched DEGs
Genes (8): PXYLP1, VAPA, EMP1, SNX25, DPY19L3, ODF2L, ADAP2, NUCKS1

Column: mmc3.xlsx-fdr_mf_mm-Unnamed_97
Caption: BiNGO analysis of enriched DEGs
Genes (6): STK17A, NPIPB4, TBXA2R, TMC6, IRAK2, MCTP2

Column: mmc3.xlsx-fdr_mf_mm-Unnamed_98
Caption: BiNGO analysis of enriched DEGs
Genes (8): ATAD1, GRK6, DOCK2, PTGR1, NEDD4, CCDC28B, BTBD3, RAB18

Column: mmc3.xlsx-fdr_mf_mm-Unnamed_99
Caption: BiNGO analysis of enriched DEGs
Genes (7): CD83, PRTFDC1, POLR3F, MUC16, ARHGAP44, ABL1, TMC5

Column: mmc3.xlsx-fdr_mf_mm-Unnamed_100
Caption: BiNGO analysis of enriched DEGs
Genes (8): POLR3G, EGLN3, ABL2, VAMP8, GEMIN2, USP14, AUTS2, PRXL2C

Column: mmc3.xlsx-fdr_mf_mm-Unnamed_101
Caption: BiNGO analysis of enriched DEGs
Genes (9): SLFN5, GOLM1, KLHL35, RARRES2, PSMA4, WWC3, IGFBP6, TRMT10C, TLL1

Column: mmc3.xlsx-fdr_mf_mm-Unnamed_102
Caption: BiNGO analysis of enriched DEGs
Genes (9): GOLM1, RARRES1, WNT7B, RXYLT1, RGS2, CCDC61, KRT80, BDH1, SKIL

Column: mmc3.xlsx-fdr_mf_mm-Unnamed_103
Caption: BiNGO analysis of enriched DEGs
Genes (8): TUFT1, CCND1, WDTC1, NPIPB5, CDC42EP3, SMAGP, DCBLD1, TMEM230

Column: mmc3.xlsx-fdr_mf_mm-Unnamed_104
Caption: BiNGO analysis of enriched DEGs
Genes (7): KIF5B, WASHC3, ANKRD29, SYT7, ADSS1, MOSPD2, SKI

Column: mmc3.xlsx-fdr_mf_mm-Unnamed_105
Caption: BiNGO analysis of enriched DEGs
Genes (9): ANKRD27, COL3A1, MOSPD1, ZNF239, GATB, WWC3, SZT2, UEVLD, VEZT

Column: mmc3.xlsx-fdr_mf_mm-Unnamed_106
Caption: BiNGO analysis of enriched DEGs
Genes (9): EP300, CCDC159, STRN4, ZNF234, AHI1, TMEM64, IFI27L2, ATP8B3, TAOK3

Column: mmc3.xlsx-fdr_mf_mm-Unnamed_107
Caption: BiNGO analysis of enriched DEGs
Genes (9): KAZN, SLC29A3, ZMYND8, CCDC9, PRXL2A, GNAL, RGS9, WFS1, TFPT

Column: mmc3.xlsx-fdr_mf_mm-Unnamed_108
Caption: BiNGO analysis of enriched DEGs
Genes (9): HDAC11, SLC8B1, SHKBP1, DMAC2, PALMD, ZG16B, NAT1, PDGFRB, CDPF1

Column: mmc3.xlsx-fdr_mf_mm-Unnamed_109
Caption: BiNGO analysis of enriched DEGs
Genes (8): PELI2, OSR2, AP5B1, CENPN, NT5DC2, DCBLD1, IFIT1, ALPP

Column: mmc3.xlsx-fdr_mf_mm-Unnamed_110
Caption: BiNGO analysis of enriched DEGs
Genes (8): TMEM158, GNB4, SCARA3, NRIP1, RPS27L, EBAG9, GBA2, CYBRD1

Column: mmc3.xlsx-fdr_mf_mm-Unnamed_111
Caption: BiNGO analysis of enriched DEGs
Genes (8): TPRA1, PTGS2, IFT27, YPEL3, CDK7, LRIG1, KIAA0930, CCDC9

Column: mmc3.xlsx-fdr_mf_mm-Unnamed_112
Caption: BiNGO analysis of enriched DEGs
Genes (9): ADPRHL1, SCCPDH, PTGS1, TCF4, VEPH1, LRIG3, LIMS2, PPP2R1B, SHQ1

Column: mmc3.xlsx-fdr_mf_mm-Unnamed_113
Caption: BiNGO analysis of enriched DEGs
Genes (5): PDK4, DEGS1, PLOD1, GGA1, CCDC159

Column: mmc3.xlsx-fdr_mf_mm-Unnamed_114
Caption: BiNGO analysis of enriched DEGs
Genes (8): AMOTL2, MAP7D1, SASH1, PDK3, IL1RAP, LMTK2, PSMB7, ZFP64

Column: mmc3.xlsx-fdr_mf_mm-Unnamed_115
Caption: BiNGO analysis of enriched DEGs
Genes (8): TCFL5, ALPI, EFEMP1, EOGT, CENPN, SLC30A1, PSMB4, CNOT3

Column: mmc3.xlsx-fdr_mf_mm-Unnamed_116
Caption: BiNGO analysis of enriched DEGs
Genes (9): RCAN3, REPS1, IL7R, CYSRT1, ATAD3B, SRPX2, MYADM, DYNC2H1, COQ8A

Column: mmc3.xlsx-fdr_mf_mm-Unnamed_117
Caption: BiNGO analysis of enriched DEGs
Genes (9): NPNT, RNF182, YPEL3, NEGR1, SELENOW, UCP2, MAP3K8, SLC35E2B, SRRM2

Column: mmc3.xlsx-fdr_mf_mm-Unnamed_118
Caption: BiNGO analysis of enriched DEGs
Genes (6): MR1, ANKS6, CMTM3, FBN1, RNF181, ZNF445

Column: mmc3.xlsx-fdr_mf_mm-Unnamed_119
Caption: BiNGO analysis of enriched DEGs
Genes (8): MAP3K6, TNFAIP2, ZNF532, PDGFRL, CIBAR1, EXTL3, HAGHL, IL15RA

Column: mmc3.xlsx-fdr_mf_mm-Unnamed_120
Caption: BiNGO analysis of enriched DEGs
Genes (8): TNFAIP3, PIAS3, ZNF224, ANKRD13B, SERINC2, TANC2, SIDT2, ARID3A

Column: mmc3.xlsx-fdr_mf_mm-Unnamed_121
Caption: BiNGO analysis of enriched DEGs
Genes (8): DMKN, TUSC3, TRMT10C, MID2, SGPP1, ATP6V0E1, KMT5C, RNPEPL1

Column: mmc3.xlsx-fdr_mf_mm-Unnamed_122
Caption: BiNGO analysis of enriched DEGs
Genes (9): TEDC2, FST, SH3YL1, TUSC1, PLAAT3, ARRDC3, RERG, PSCA, SMAGP

Column: mmc3.xlsx-fdr_mf_mm-Unnamed_123
Caption: BiNGO analysis of enriched DEGs
Genes (8): P3H2, CYSRT1, TMEM64, TTC28, HNRNPUL1, MEIS1, ARHGEF25, FBXW9

Column: mmc3.xlsx-fdr_mf_mm-Unnamed_124
Caption: BiNGO analysis of enriched DEGs
Genes (7): C5AR2, KRT7, TMEM222, PDE7B, SESN3, PSMB8, DOK4

Column: mmc3.xlsx-fdr_mf_mm-Unnamed_125
Caption: BiNGO analysis of enriched DEGs
Genes (8): LRRC20, SIRAL2, MZF1, CPT1C, ZNF529, LASP1, SSBP2, MPC2

Column: mmc3.xlsx-fdr_mf_mm-Unnamed_126
Caption: BiNGO analysis of enriched DEGs
Genes (6): PSMB9, ZIC2, ABCE1, SEZ6L2, CIBAR1, SESN2

Column: mmc3.xlsx-fdr_mf_mm-Unnamed_127
Caption: BiNGO analysis of enriched DEGs
Genes (7): FABP5, SRCIN1, MAN1A1, PSORS1C1, MAPK8IP1, SSBP3, EFHD2

Column: mmc3.xlsx-fdr_mf_mm-Unnamed_128
Caption: BiNGO analysis of enriched DEGs
Genes (6): SACK1G, ZNF213, PLA2R1, HLA-E, CA9, PSMD11

Column: mmc3.xlsx-fdr_mf_mm-Unnamed_129
Caption: BiNGO analysis of enriched DEGs
Genes (6): PSMD14, ODF2L, IFT57, POR, SIRAL2, EFHD1

Column: mmc3.xlsx-fdr_mf_mm-Unnamed_130
Caption: BiNGO analysis of enriched DEGs
Genes (5): MYBL1, SLC27A2, ARHGEF25, COBLL1, KATNAL2

Column: mmc3.xlsx-fdr_mf_mm-Unnamed_131; mmc3.xlsx-fdr_cc_mm-Unnamed_131
Caption: BiNGO analysis of enriched DEGs
Genes (6): HSBP1L1, KLHL15, TGIF1, DLX1, INSL4, ZBTB20

Column: mmc3.xlsx-fdr_mf_mm-Unnamed_132
Caption: BiNGO analysis of enriched DEGs
Genes (7): BLM, CCDC134, HNMT, NPR3, DTX3L, MRTFA, TLN2

Column: mmc3.xlsx-fdr_mf_mm-Unnamed_133
Caption: BiNGO analysis of enriched DEGs
Genes (8): TLN1, KHDRBS3, UQCC2, SHROOM3, KLHL17, SAT1, TLE6, COL25A1

Column: mmc3.xlsx-fdr_mf_mm-Unnamed_134
Caption: BiNGO analysis of enriched DEGs
Genes (8): SLC1A1, DLX4, FAM227A, ETV1, MYLK3, RARRES1, TRAF2, OBSL1

Column: mmc3.xlsx-fdr_mf_mm-Unnamed_135
Caption: BiNGO analysis of enriched DEGs
Genes (7): CREM, RTN4RL2, MOB3A, CXCL16, TENT5A, SLC22A4, SLC1A3

Column: mmc3.xlsx-fdr_mf_mm-Unnamed_136
Caption: BiNGO analysis of enriched DEGs
Genes (7): FOXQ1, NREP, SYNGR3, ADRA2C, SLC22A3, KLHL13, TMEM230

Column: mmc3.xlsx-fdr_mf_mm-Unnamed_137
Caption: BiNGO analysis of enriched DEGs
Genes (7): ETV4, AHI1, FBXO46, STK10, DUSP23, SLC1A5, TRANK1

Column: mmc3.xlsx-fdr_mf_mm-Unnamed_138
Caption: BiNGO analysis of enriched DEGs
Genes (6): CLIP4, TWIST1, SESN3, ESRP2, NDRG2, ATG16L2

Column: mmc3.xlsx-fdr_mf_mm-Unnamed_139
Caption: BiNGO analysis of enriched DEGs
Genes (8): ACOX3, SCMH1, MYL12A, DDX60, SLC25A53, PXMP4, FBXO41, METTL27

Column: mmc3.xlsx-fdr_mf_mm-Unnamed_140
Caption: BiNGO analysis of enriched DEGs
Genes (7): CUEDC1, MYL12B, AMOTL2, TRABD, ISOC1, FBXO42, SESN2

Column: mmc3.xlsx-fdr_mf_mm-Unnamed_141
Caption: BiNGO analysis of enriched DEGs
Genes (7): FAM8A1, NPHP4, CLASRP, STRIP1, NHERF2, SLC16A6, SLC24A1

Column: mmc3.xlsx-fdr_mf_mm-Unnamed_142
Caption: BiNGO analysis of enriched DEGs
Genes (5): PIM3, GOLGA8A, PRPH, ZNF827, SNN

Column: mmc3.xlsx-fdr_mf_mm-Unnamed_143
Caption: BiNGO analysis of enriched DEGs
Genes (7): SLC35E2B, SLC25A45, GTF2A2, ARGLU1, KLHL29, TRABD2B, ASAP3

Column: mmc3.xlsx-fdr_mf_mm-Unnamed_144
Caption: BiNGO analysis of enriched DEGs
Genes (7): TMEM201, MED30, ACSS2, SLC16A3, SPTBN2, KLHDC9, CCDC134

Column: mmc3.xlsx-fdr_mf_mm-Unnamed_145
Caption: BiNGO analysis of enriched DEGs
Genes (7): PRNP, SLC35E4, PRR7, RNASEH2C, LUZP2, ZNF428, PITX1

Column: mmc3.xlsx-fdr_mf_mm-Unnamed_146
Caption: BiNGO analysis of enriched DEGs
Genes (6): MINDY3, CBS, NHSL3, HMGA2, KPNA1, SEMA3D

Column: mmc3.xlsx-fdr_mf_mm-Unnamed_147
Caption: BiNGO analysis of enriched DEGs
Genes (6): ISG15, FAM241B, BMF, SEMA3B, SOWAHC, MYLIP

Column: mmc3.xlsx-fdr_mf_mm-Unnamed_148
Caption: BiNGO analysis of enriched DEGs
Genes (7): TNFAIP2, S100A2, TOP2B, PRR5L, BMP6, KDSR, TSACC

Column: mmc3.xlsx-fdr_mf_mm-Unnamed_149
Caption: BiNGO analysis of enriched DEGs
Genes (5): CD276, PTK2B, HIP1, ISG20, CCDC24

Column: mmc3.xlsx-fdr_mf_mm-Unnamed_150
Caption: BiNGO analysis of enriched DEGs
Genes (6): FZR1, FOXP1, TENM3, TROAP, BMP2, BNIP2

Column: mmc3.xlsx-fdr_mf_mm-Unnamed_152
Caption: BiNGO analysis of enriched DEGs
Genes (7): TAB1, DMKN, POLE4, NEK6, ZFAND2A, ZNF503, OLFM1

Column: mmc3.xlsx-fdr_mf_mm-Unnamed_153
Caption: BiNGO analysis of enriched DEGs
Genes (7): ADGRD1, NEK7, MAL2, CITED4, ACAP3, CNPPD1, KRCC1

Column: mmc3.xlsx-fdr_mf_mm-Unnamed_154
Caption: BiNGO analysis of enriched DEGs
Genes (7): PROSER2, ACTC1, FRMD6, SIPA1L3, HTR1D, MROH6, PICALM

Column: mmc3.xlsx-fdr_mf_mm-Unnamed_155
Caption: BiNGO analysis of enriched DEGs
Genes (6): BAK1, GSK3B, RABL2B, MEOX1, MYO15B, SNN

Column: mmc3.xlsx-fdr_mf_mm-Unnamed_156
Caption: BiNGO analysis of enriched DEGs
Genes (7): ROBO1, SNED1, S100A3, IRX5, TENT5A, ERCC1, FUZ

Column: mmc3.xlsx-fdr_mf_mm-Unnamed_157
Caption: BiNGO analysis of enriched DEGs
Genes (8): TRAPPC6A, NHSL3, ARPC5, SLC67A1, SLC25A53, COL7A1, TXNRD2, PRR7
